Paper: PMC6894333
Gene lists read by software from the paper's tables and supplementary files (Rummagene). Names were converted to human gene symbols, whatever the organism studied; row order is not kept.

Column: 13045_2019_824_MOESM1_ESM.docx-0-POINT_MUTATIONS
Caption: clinical laboratory, Guardant Health, Inc. (Redwood City, CA. http://www.guardanthealth.com). Blood samples were collected in **1**  Additional file 1: Tables S1–S6 and Figures S1–S3 Supplementary tables and figures
Genes (14): ABL1, AR, CDH1, ERBB2, FGFR1, GNA11, HRAS, JAK3, MET, NOTCH1, PIK3CA, RB1, SMO, TP53

Column: 13045_2019_824_MOESM1_ESM.docx-0-POINT_MUTATIONS_1
Genes (14): AKT1, ATM, CSF1R, ERBB4, FGFR2, GNAQ, IDH1, KDR, MLH1, NPM1, PTEN, RET, SRC, VHL

Column: 13045_2019_824_MOESM1_ESM.docx-0-POINT_MUTATIONS_2
Genes (13): ALK, BRAF, CTNNB1, EZH2, FGFR3, GNAS, IDH2, KIT, MPL, NRAS, PTPN11, SMAD4, STK11

Column: 13045_2019_824_MOESM1_ESM.docx-0-POINT_MUTATIONS_3
Genes (13): APC, CDKN2A, EGFR, FBXW7, FLT3, HNF1A, JAK2, KRAS, MYC, PDGFRA, PROC, SMARCB1, TERT

Column: 13045_2019_824_MOESM1_ESM.docx-1-POINT_MUTATIONS
Genes (17): AKR7A2, AKT1, BRCA1, CCNE1, CDKN2A, ERBB2, FGFR1, GNA11, HRAS, JAK3, MAP2K2, MYC, NPM1, PIK3CA, RET, ROS1, STK11

Column: 13045_2019_824_MOESM1_ESM.docx-1-POINT_MUTATIONS_1
Genes (17): ALK, ARID1A, BRCA2, CDH1, CDKN2B, ESR1, FGFR2, GNAQ, IDH1, KIT, MET, NF1, NRAS, PTEN, RHEB, SMAD4, TERT

Column: 13045_2019_824_MOESM1_ESM.docx-1-POINT_MUTATIONS_2
Genes (16): APC, ATM, CDK4, CTNNB1, EZH2, FGFR3, GNAS, IDH2, KRAS, MLH1, NFE2L2, NTRK1, PTPN11, RHOA, SMO, TP53

Column: 13045_2019_824_MOESM1_ESM.docx-1-POINT_MUTATIONS_3
Genes (16): AR, BRAF, CDK6, EGFR, FBXW7, GATA3, HNF1A, JAK2, MAP2K1, MPL, NOTCH1, PDGFRA, RAF1, RIT1, SRC, VHL

Column: 13045_2019_824_MOESM1_ESM.docx-1-AMPLIFICATIONS
Genes (16): AR, BRAF, CCNE1, CDK4, CDK6, EGFR, ERBB2, FGFR1, FGFR2, KIT, KRAS, MET, MYC, PDGFRA, PIK3CA, RAF1

Column: 13045_2019_824_MOESM1_ESM.docx-2-POINT_MUTATIONS
Genes (18): AKT1, ARAF, BRCA1, CCNE1, CDKN2A, ERBB2, FGFR1, GNA11, HRAS, JAK3, MAP2K2, MYC, NPM1, PIK3CA, RB1, RIT1, SRC, TSC1

Column: 13045_2019_824_MOESM1_ESM.docx-2-POINT_MUTATIONS_1
Genes (14): ARID1A, BRCA2, CDH1, CDKN2B, ESR1, GNAQ, IDH1, KIT, MET, NF1, NRAS, PTEN, STK11, VHL

Column: 13045_2019_824_MOESM1_ESM.docx-2-POINT_MUTATIONS_2
Genes (15): APC, ATM, CCND1, CDK4, CTNNB1, EZH2, GNAS, IDH2, KRAS, MLH1, NFE2L2, PTPN11, RHEB, SMAD4, TERT

Column: 13045_2019_824_MOESM1_ESM.docx-2-POINT_MUTATIONS_3
Genes (17): AR, BRAF, CCND2, CDK6, EGFR, FBXW7, GATA3, HNF1A, JAK2, MAP2K1, MPL, NOTCH1, PDGFRA, RAF1, RHOA, SMO, TP53

Column: 13045_2019_824_MOESM1_ESM.docx-2-AMPLIFICATIONS
Genes (18): AR, BRAF, CCND1, CCND2, CCNE1, CDK4, CDK6, EGFR, ERBB2, FGFR1, FGFR2, KIT, KRAS, MET, MYC, PDGFRA, PIK3CA, RAF1

Column: 13045_2019_824_MOESM1_ESM.docx-2-FUSIONS; 13045_2019_824_MOESM1_ESM.docx-3-FUSIONS
Genes (6): ALK, FGFR2, FGFR3, NTRK1, RET, ROS1

Column: 13045_2019_824_MOESM1_ESM.docx-3-POINT_MUTATIONS
Genes (19): AKT1, ARAF, BRCA1, CCNE1, CDKN2A, ERBB2, FGFR1, GNA11, HRAS, JAK3, MAP2K2, MLH1, NF1, NRAS, PIK3CA, RB1, RIT1, STK11, VHL

Column: 13045_2019_824_MOESM1_ESM.docx-3-POINT_MUTATIONS_1
Genes (18): ALK, ARID1A, BRCA2, CDH1, CTNNB1, ESR1, FGFR2, GNAQ, IDH1, KIT, MAPK1, MPL, NFE2L2, NTRK1, PTEN, RET, ROS1, TERT

Column: 13045_2019_824_MOESM1_ESM.docx-3-POINT_MUTATIONS_2
Genes (18): APC, ATM, CCND1, CDK4, DDR2, EZH2, FGFR3, GNAS, IDH2, KRAS, MAPK3, MTOR, NOTCH1, NTRK3, PTPN11, RHEB, SMAD4, TP53

Column: 13045_2019_824_MOESM1_ESM.docx-3-POINT_MUTATIONS_3
Genes (18): AR, BRAF, CCND2, CDK6, EGFR, FBXW7, GATA3, HNF1A, JAK2, MAP2K1, MET, MYC, NPM1, PDGFRA, RAF1, RHOA, SMO, TSC1

Column: 13045_2019_824_MOESM1_ESM.docx-3-AMPLIFICATIONS
Genes (17): AR, BRAF, CCND1, CCNE1, CDK4, CDK6, EGFR, ERBB2, FGFR1, FGFR2, KIT, KRAS, MET, MYC, PDGFRA, PIK3CA, RAF1

Column: 13045_2019_824_MOESM1_ESM.docx-3-INDELS
Genes (11): APC, ATM, BRCA2, CDKN2A, GATA3, MET, MTOR, PDGFRA, RB1, STK11, TSC1

Column: 13045_2019_824_MOESM1_ESM.docx-3-INDELS_1
Genes (11): ARID1A, BRCA1, CDH1, EGFR, KIT, MLH1, NF1, PTEN, SMAD4, TP53, VHL

Column: 13045_2019_824_MOESM1_ESM.docx-4-Genes
Genes (20): AR, ATM, BRAF, CCND2, CDKN2A, EGFR, ERBB2, FBXW7, FGFR1, GNAS, IDH1, KRAS, MET, MPL, MTOR, MYC, NF1, PIK3CA, PTEN, TP53
